Gene lists read by software from the paper's tables and supplementary files (Rummagene). Names were converted to human gene symbols, whatever the organism studied; row order is not kept.

Genes (7): USE1 DIO3 DIO2 UBA7 MAB21L3 ACKR2 CENPX
Column: main.nxml--Formulation
Caption: compactibility or tabletability of the compression mix of tablet formulations (Thoorens et al., 2014). **Table 4**  Physical characteristics of diclofenac sodium matrix tablets prepared by direct compressionD1D2D3D4D5D6D7D8D9D10D11D12D13

Paper: PMC4720012
